Paper: PMC12024690
Source: Rummagene, which extracts columns of genes from supplementary tables. Genes are given as human symbols even where the study used another organism, and not in the table's order.

Column: sciadv.adv3491_sm.pdf-0-FTH1
Genes (45): CISH DUSP2 HPGD TGFBR3 CXCR5 CTLA4 AUTS2 CSGALNACT1 IKZF4 IKZF2 BCL2 CAPG S100A4 ADTRP NDFIP2 CST7 IL2RA TXK ITPRIPL1 CXCR6 CXCR3 F2R CYSLTR1 TAF4B LYAR SDF2L1 TNFRSF4 MEOX1 CCL5 CITED4 FOXP3 MAN2A1 TNFRSF18 IFNGR2 ITGA6 TTN CCR4 KLF2 TPM4 SYTL2 GNA15 SNED1 PKIA LGALS1 RGS2
